Paper: PMC8303629
Gene lists read by software from the paper's tables and supplementary files (Rummagene). Names were converted to human gene symbols, whatever the organism studied; row order is not kept.

Column: cancers-13-03391.nxml--Targeted_Proteins
Caption: roflumilast with idelalisib. These drug combinations showed great anti-cancer properties in CLL [123,124,125]. In **Table 1**  Repurposed drugs in CLL. Overview of already proposed repurposed drugs in CLL, showing the possible molecular targets (targeted proteins); the quality of scientific evidence to assess the drug repurposing evidence level (status of evidence); and the publication referring each repurposed drug (publication). The proteomics-based repurposed drugs are indicated in bold. CT: clinical trial; PhI/II: phase I/IIRXRAMAPK8PMLIL-1β, TNF, IL-6, thioredoxin reductaseDNA methyltransferases, DNMT1BAFFHDAC8, HDAC3ALOX6autophagy-related proteinsRRM2BsphingosineLCKDNMT1ALOX7TOP1MAP2BCL2WEE1HIV proteasePPIAFGF2DNA topoisomerase IIHDAC9, HDAC3PDE4HMGCR, LFA-1FGF4FGF3ALOX5MAPK13HMOX1/2HDAC7HDAC3ALDH5A1FGR
Genes (22): ALDH5A1, ALOX5, BCL2, DNMT1, FGF2, FGF3, FGF4, FGR, HDAC3, HDAC7, LCK, MAP2, MAPK13, MAPK8, PDE4A, PML, PPIA, RRM2B, RXRA, TNFSF13B, TOP1, WEE1
